Paper: PMC6044387
Source: Rummagene, which extracts columns of genes from supplementary tables. Genes are given as human symbols even where the study used another organism, and not in the table's order.

Column: oncotarget-09-29123-s007.xlsx-Pancreatic_Cancer_Mutations-Unnamed_1
Caption: lists of mutations that are common among subtypes or unique to particular subtypes (see **Supplementary File 4**)
Genes (566): NSD3 ADAM10 ZMIZ1 TPTE S100A8 STEAP2 SYNGAP1 ARMC9 RBM33 WWTR1 ARL11 CD1D NDUFV1 OR10Z1 CCPG1 KDM2A GSTA1 DDX60 STAT1 ZC3H4 ZNF285 PEG3 EGFR ATRX NAGPA KDM5A SLITRK5 CTBP1 USP40 OXR1 SARS2 PNMA8A MAPK12 CRACD ADAMTS16 KRT76 ERBB3 MAGEA10 TRPM8 GPR25 AFAP1L2 RAB11FIP1 ZIC5 GABRD MGA ATP13A3 AKT2 MARCHF7 DTX3 TNRC6C APOBEC4 COL4A4 DLX6 MAMLD1 CDKN1B RASGRF2 AARS2 EAF2 IGF1R ACBD3 MAPK1 RIT1 RNF43 RBL2 ATR OR11H12 NLRP6 PDZD2 SCD TMOD3 TTK UNC50 CR2 LFNG DMRTB1 MAP7D3 SMARCC2 GTF2E2 AJAP1 IRS1 WASF3 SATB1 KBTBD4 HABP4 GRHPR RETREG2 SPEN OLAH SYCP1 E2F3 RREB1 TRAF3IP2 TPTE2 PSEN2 ZFHX3 SLC26A7 STYXL1 DPYS MARCHF5 TULP1 PRPF4 MYC OTOF STAT3 RB1 NLRP8 TERF1 NEDD4L RPTOR SH2D2A MYO3A H1-5 GPRASP3 CYP20A1 RUNX1T1 TGFB1 GABBR1 OLFM1 NOTCH1 CNPY2 CCDC190 MINDY2 TMEM26 ARFGAP3 MED12L RBM45 CASP8 CCDC88A MAP3K7 AKT3 PARP1 TEKT4 RUNX2 RECQL NUMBL NPM2 HNRNPCL1 LILRA2 PIK3CA CLOCK GPC2 ZNF337 ZNF99 LCE1F RNF168 SEC31A CANT1 JAK2 TMCC1 IFT46 CDKN2B WRN PDGFA FPR3 SH3PXD2A TDRD10 H2BC14 WIPF2 TMEM175 GTF2I GAS2L2 OR6C65 RCOR1 SALL1 SORBS2 NCSTN TSC2 HMX2 PSMB4 FBXW7 ORAI3 PIAS4 SMAD4 PHF24 HTR2C RP1L1 ATP4A ATP2B3 KIF20B OLIG3 AQP7 CSNK1G3 OR5A1 SLC24A1 THRA TBC1D10C SLC39A4 AKT1S1 MTOR ZC3H7B REN CLCN3 CIRSR SIGLEC11 FRG1 NAXE ABCC2 MAPK11 PPP2R5C SIGLEC9 ATP6V0A4 GSK3B PDE10A MAPK6 NBPF9 DAAM1 E2F5 KRAS RAI2 TMEM41A PHF21A DISP1 NF2 SLCO2A1 KCNB1 SIGLEC14 NOLC1 FOXP2 PSENEN POLR3B LRCH1 OTX1 PCLO HACD4 POGLUT2 CHRNA9 IRX4 MDC1 NOTCH2 CCND2 CCNE1 RANBP2 ST6GALNAC5 CDC25A PPP1R10 NCOR2 PLIN2 AP2A2 RAB25 CACNA1D PRDM11 MAP2K4 PDGFRB KLK13 U2AF1 NF1 P2RY1 KCNA4 SFMBT2 RPTN DTX3L N4BP2 ZNF772 CEP72 HIRA FAS BCL2L1 CASP10 MELTF DNAH5 MYH10 AAMP PTGR3 TP53 ZC3H11A KLK15 POLR1F RILPL2 PDZD7 PRKCD TNFRSF9 APH1A SALL4 JAK1 TMC4 PTK2 BCL2 GNAS CCND1 SLC45A4 BCAS1 SNAPC5 HCRTR2 MAMSTR MAP2K1 CDK4 GOLGA6C IYD SLC6A9 HSPE1 GIGYF2 TAOK2 DPAGT1 HMGB3 PTPRF MED12 CRNN GRM1 F5 LMTK2 ZBTB33 AEBP1 PAMR1 UBL4A PTCD1 AFF2 ZHX3 DLL3 SBNO1 RFNG OR2T10 PTEN NOTCH4 OR1N2 PARP14 H1-1 MAPK4 BRCA1 MDM2 E2F1 NDUFAF2 WWOX RBM24 CASP3 PLAAT4 CUL1 POM121 GIGYF1 EMG1 KCTD19 CD86 LTB4R ESCO2 TEX2 CDHR5 PUM3 RGPD3 OR2T33 OSBPL1A ATXN1 ADGRF3 NT5C2 DNAAF19 RAF1 SLC7A9 UGT1A10 SETD1A TEP1 VDAC1 MAPK7 GCNA ZNF184 DDX10 BEX4 KCNA6 STAT2 BLTP3A RYR2 PHTF2 IL34 PHRF1 CPLX3 TUT4 SCYL3 PANK2 EPHB6 RGS22 FYCO1 PHIP CYP11B1 BRAF SYT2 GDPD4 GOLGA6B ZNF207 CNOT12 TNKS2 SSBP3 NFKB2 TGFBR1 ARHGAP18 PSME4 ERBB4 SERTAD1 CDC27 ZNF704 CPE ANKRD44 TMEM184A BCL3 CDKN2A PIK3R5 EP300 FGFR1 MAP2K3 PSMA6 LILRB3 PROX1 PSG6 FOXJ2 STAT5B IKZF5 SMYD5 PLAUR EPHX1 ACIN1 IFFO1 NAPSA HDLBP INF2 MLH1 CEACAM4 CEACAM5 DHX9 ZMYM5 MUC17 CDK6 EXOC4 CTBP2 THOC5 MAML1 MLLT3 MEGF10 PPP1R12C CNGB1 ATM PHF14 SMG7 TOB1 ARID1A TMEM40 HRAS ARID3B NGEF PRSS1 UNC5D HVCN1 CATSPERT DCLRE1A OPRPN UNC5A H2BC11 MOGS ACSM4 ABCB4 XRCC2 SRGAP3 PABPC1 OR5H1 OR2J2 SPAG9 TMCO1 HSD17B7 RTEL1 PURB RPL10 CHGA TMED10 ZNF479 RHOU MAP2K5 GLCCI1 STAT5A KRT73 GTF3C3 AFF3 RBBP8 SLC4A3 DTX2 NTF3 HSP90AB1 NUDT19 PDE3A CAPN6 MRTFA WHR1 DHRS4 E2F8 ZMIZ2 NAP1L3 TATDN2 SLCO1B3 SPRR4 CRYGA SCRIB MUC1 LRRCC1 BEGAIN NKAP HOXA1 TBC1D1 RBM12 VCP ARRDC1 DHRS7B MEPCE SLC39A5 INTS7 KIAA0408 HERC5 COL22A1 SYCP2 CHUK OGFOD1 MAGEC1 CHEK2 MAPK14 COTL1 COQ9 HEY1 SEC62 CAMTA1 MAP3K5 YTHDF1 MET UTRN RERE APH1B HIBCH ADAM17 FRMD7 ERBB2 WNT2 HES1 CPVL GIT1 CD93 TDRD6 PLCZ1 RSBN1L VEGFA H2BC12 CYP11B2 ACE POTEH MDM4 PRMT8 NBPF10 MAP3K4 WDR88 CASP7 CDK2 ZNF552 NUCB1 ZFP36 NECTIN4 DHX36 DLL4 OSBPL3 MAPK15 ADAM30 CST1 SBSN TEX15 ZNF428 ADAMTS18 PRG4 ADAM29 OR2M5 MTFMT TIMM50 CCDC43 THBS4 SGO2 NOX5 TGFBR2

Column: oncotarget-09-29123-s007.xlsx-Pancreatic_Cancer_Mutations-Unnamed_4
Caption: lists of mutations that are common among subtypes or unique to particular subtypes (see **Supplementary File 4**)
Genes (226): KIF20B RGPD3 RUNX2 SMG7 ATP13A3 UTRN TEKT4 OPRPN KCTD19 OR2J2 PTPRF DTX3L RASGRF2 SFMBT2 RNF168 F5 PPP1R10 U2AF1 MARCHF5 CCDC190 CHGA MAPK1 NECTIN4 CCDC88A SGO2 KIAA0408 GTF2I GDPD4 CASP10 TMCO1 TMEM40 COQ9 ADAM29 CD93 SSBP3 E2F1 AFAP1L2 DHX9 TMEM41A ADAM17 RANBP2 CUL1 HDLBP INTS7 USP40 SORBS2 HOXA1 POLR3B POLR1F TBC1D10C PURB SYCP1 TBC1D1 APH1B MOGS DNAH5 RAF1 ZNF337 IL34 HCRTR2 SCYL3 HSP90AB1 KRT76 AAMP CHEK2 DHRS7B OGFOD1 PRSS1 NLRP6 SATB1 MAPK14 CCPG1 ERBB4 FAS ZNF479 CEP72 TAOK2 RSBN1L TRAF3IP2 REN SLC6A9 NAP1L3 ARMC9 ATRX MAP3K7 CANT1 H2BC14 HRAS JAK1 ARL11 COTL1 SYT2 RETREG2 CHRNA9 CTBP2 RTEL1 TULP1 H2BC12 RAI2 IKZF5 IYD ADGRF3 RBM45 KBTBD4 IFT46 N4BP2 AARS2 PROX1 AFF3 MAP3K4 MINDY2 OLFM1 NGEF EGFR IRX4 PLCZ1 STYXL1 ZNF184 GTF3C3 CASP3 HMX2 HES1 VEGFA GTF2E2 TNKS2 CASP7 HVCN1 CPVL ARRDC1 RCOR1 GIGYF2 SLC4A3 EXOC4 SEC62 KDM2A HSD17B7 PHRF1 HIBCH HSPE1 PHF14 ANKRD44 INF2 KCNA4 NDUFV1 PANK2 BEGAIN PHTF2 AEBP1 PARP14 ZMYM5 P2RY1 H1-5 THBS4 SBNO1 CDHR5 E2F8 APH1A NF2 NOTCH1 GLCCI1 PSMA6 CCDC43 POTEH FYCO1 WNT2 STAT1 MED12 ORAI3 KRT73 OTX1 NCOR2 ADAM10 PRPF4 TUT4 H1-1 ST6GALNAC5 CNGB1 CYP20A1 WASF3 NDUFAF2 PHF21A RILPL2 CD86 TMED10 EAF2 BLTP3A SEC31A OLAH PAMR1 EPHB6 DMRTB1 APOBEC4 TDRD6 ATP6V0A4 BCL2L1 SLCO2A1 DDX60 MDC1 RPTN SALL1 GSTA1 CCND1 HIRA DNAAF19 NKAP GCNA UGT1A10 CATSPERT ZBTB33 PIAS4 DCLRE1A HTR2C HERC5 ATXN1 FOXJ2 OR5H1 GABBR1 TTK SMYD5 NCSTN AP2A2 CST1 TRPM8 MDM4 RBM24 RBL2

Column: oncotarget-09-29123-s007.xlsx-Pancreatic_Cancer_Mutations-Unnamed_7
Caption: lists of mutations that are common among subtypes or unique to particular subtypes (see **Supplementary File 4**)
Genes (304): TATDN2 AMY2A EME2 ZNF626 MUC1 MAP3K3 ZNF493 HES4 CAPN6 CDKN2A GRHPR DLL4 RGS22 PIK3CA CDCA8 TGFBR2 NUCB1 TIMM50 LILRA2 ABCB4 SYT15 OR2M5 BCL2 OXR1 ZNF43 CASP8 NTF3 PNMA8A ZMYND8 GOLGA6C CCDC18 ERBB3 SALL4 SYNGAP1 PDE3A WHR1 ATP4A DTX3 CEACAM4 PDZD7 KIF3C FPR3 SLAIN1 ACIN1 SALL2 CDKN2B COL5A1 SLCO1B3 ZNF772 RREB1 RUNX1T1 KRAS ADAM30 MAP2K4 PRMT8 ZC3H4 ZNF99 CDH10 DAAM1 RP1L1 NUMBL EGR1 NEDD4L ZC3H11A OR2T33 CCNE1 ZNF737 PABPC1 MAP3K2 LMTK2 PDZD2 PPARGC1B KCNA6 POM121 CASP9 TIGD7 E2F5 SPAG9 LZIC H2BC11 SCRIB APP LILRB3 NUDT19 ACE NOX5 TNFRSF9 LTB4R RAB11FIP1 HMMR LRRCC1 SERTAD1 MYH10 AFF4 MAP2K5 HES7 TSC2 NAPSA GABRD VDAC1 SMARCC2 ERBB2 NOTCH3 DDX10 PTEN OR11H12 NOTCH2 TGFBR1 CAMTA1 CEACAM5 APEX1 RECQL RPTOR PDPK1 CPLX3 MAP7D3 PLIN2 UGP2 HES5 AKT2 CYP11B2 MTOR MAML1 KLK13 RNF43 SIGLEC11 COL22A1 MEGF10 MAPK15 NFAT5 NLRP8 CIRSR E2F2 PTGR3 RERE PSMB4 MAPK11 UNC5A TERF1 ATP2B3 PLAUR MRPL20 PPIG IGF1R FOXP2 PTK2 PHF13 OR5A1 MAMSTR CDC25C KCNB1 PSENEN SPRY4 ZHX3 HES2 ZIC5 GPRASP3 HACD4 SYCP2 PPP1R12C CDK4 ACVR2A CCKAR TP53 CCND2 NBPF3 AKT3 RAD51 MLST8 SPEN PEG3 XRCC2 DLL3 FTH1 TNRC6C FGFR1 PCLO UNC5D PTCD1 GOLGA6B NDEL1 CYP11B1 SLC39A5 BCL3 PSG6 NSD3 RHEB POGLUT2 ZNF704 TMCC1 SIGLEC9 VCP SLC7A9 TOX4 MYO3A RBM43 SLC24A1 FHL3 SNAPC5 SARS2 MMP14 OSBPL1A AKT1S1 SIGLEC14 WDR88 NOTCH4 GPC2 BCAS1 AJAP1 STAT2 TMEM216 SLC45A4 CFAP52 PDE10A ZNF428 TIGD6 SLITRK5 THOC5 KLK15 CEACAM8 MDM2 MLH1 HEY1 E2F3 CPE SLC39A4 CACNA1D SLC26A7 TPTE MUC17 STEAP2 GIGYF1 PIK3R5 OTOF FTSJ3 HNRNPH1 IFNGR2 FADS2 SMAD4 DTX4 TGFBI CRYGA HEYL HNRNPCL1 DPYS OR2T10 ESCO2 ATM MARCHF7 TMC4 CNPY2 HMGB1 TGFB1 DDX5 SBSN ZFHX3 SPINT1 PDGFRB LPIN3 FGF1 NAGPA SPRY2 ZMIZ2 MAPK9 FOXO3 KDM5A TEX2 AFF2 RBBP8 NPM2 MAPK12 NKTR NBPF1 MTFMT MEPCE ZNF552 ERF MYC TEP1 GPR25 CDK2 GNAS ADAMTS16 ZFP36 ARID3B MAPK4 ZNF285 TAS1R1 PHF24 MAP2K1 TPTE2 MAPK7 CDK5 ARID1A MARF1 RBM33 TOB1 ZC3H13 WRN R3HDM1 AQP7 MELTF CDK6 UNC50

Column: oncotarget-09-29123-s007.xlsx-Pancreatic_Cancer_Mutations-Unnamed_10
Caption: lists of mutations that are common among subtypes or unique to particular subtypes (see **Supplementary File 4**)
Genes (60): HES7 HMMR CEACAM8 PPIG ZNF737 TIGD7 ZNF626 NKTR MAP3K3 PDPK1 CCKAR KIF3C AMY2A MAP3K2 SPINT1 FTSJ3 SPRY2 FHL3 IFNGR2 HMGB1 ZNF493 EME2 LPIN3 MLST8 ZMYND8 SLAIN1 CDK5 TOX4 MAPK9 NOTCH3 DDX5 APP RHEB DTX4 CDC25C NDEL1 EGR1 FTH1 MARF1 CFAP52 HEYL COL5A1 SYT15 ERF NFAT5 R3HDM1 TIGD6 RAD51 FADS2 FOXO3 RBM43 ZC3H13 CDCA8 TMEM216 HNRNPH1 CCDC18 MMP14 APEX1 MAML1 ZNF43

Column: oncotarget-09-29123-s007.xlsx-Pancreatic_Cancer_Mutations-Unnamed_13
Caption: lists of mutations that are common among subtypes or unique to particular subtypes (see **Supplementary File 4**)
Genes (297): WIPF2 USP4 SPAG9 NUMBL SMARCA2 NT5C2 CEL STAT5B TGFBR2 CDC27 WRN RHOU PHF13 PRG4 MAPK15 CD1D ATG2B RIT1 FGFR1 GAS2L2 TEX15 RAB11FIP1 UBL4A NBPF9 DNAJC12 EPHX1 RBM12 RUNX1T1 NLRP8 MYC BRCA1 ACSM4 OSBPL1A ERBB3 FGF10 CLOCK HMGB3 PDE3A SCD CYP11B1 LFNG ZC3H7B IGF1R MYO3A NF1 CTBP1 PDGFRA RP1L1 VDAC1 NAXE TMEM26 CASP9 MED15 LCE1F CACNA1D NTF3 OR6C65 HNRNPCL1 ERBB2 QRICH1 PPP1R12C CCNA1 S100A8 PARP1 SERTAD1 NOLC1 ZACN CLCC1 DPYS OR10A7 OR2T10 REXO4 OR1N2 PIK3CA ZNF207 DHRS4 TSC1 NUDT19 PABPC1 LRRCC1 CRAT PTCD1 OBP2B MUC1 PSG6 RERE RTKN2 SPEN MED9 PRMT8 NFKB2 CDK2 KDM5A YTHDF1 FRMD7 XPA SRC PPP2R5C GIT1 CYP11B2 OR10Z1 IRS1 PDGFA MAGEA10 GABRD MDM2 THRA LZIC ADAM30 AFF2 SH3BP1 NBPF3 HSP90AA1 TOB1 BMP2K CLCN3 PHF24 MRPL20 CR2 ZNF704 PRF1 LMTK2 RPL10 MEGF10 MRTFA NR4A3 MAPK6 HACD4 HES5 SH3PXD2A PEG3 DISP1 ADAMTS18 WWTR1 UGP2 SRGAP3 STAT2 ACBD3 TRPV2 KRAS KCNA6 SLC45A4 ZNF608 MGA SETD1A CDKN1B SARS2 NOTCH2 DACH2 AFF4 CCND2 ARHGAP18 TMEM184A HABP4 E2F5 TERF1 MUC17 NBPF1 MYH10 PSME4 NBPF10 DLX6 MRPS5 EP300 LRIG1 AJAP1 ATM UNC5A SLC39A4 SBSN TGFBR1 TAS1R1 FBXW7 CDK6 ATP2B3 SPRR4 CNPY2 GSK3B RAB25 COL22A1 RYR2 CDKN2A ACVR2A ARID1A MTOR RGS22 CNOT12 TPTE OR6C74 RB1 FGF1 CDC25A ABCC2 RBBP8 GSN HES2 PRDM11 SH2D2A VCP ZMIZ1 GRM1 WDR88 PUM3 OXR1 DTX2 TPTE2 MAMLD1 MAGEC1 MAP2K4 GNAS WWOX EMG1 PLAAT4 ATP4A CAMTA1 KDR OTOF RASSF1 BRAF PRKCD SYNPO2L PDZD7 SCRIB CCNE1 ZNF552 CDKN2B TDRD10 PSEN2 MED12L OR2M5 CRNN RAI1 FOXD4 SPRY4 PSENEN HEY1 COL4A4 HES4 PPARGC1B SMARCC2 PDE10A AKT2 ACE TMEM175 ATR KLK15 OR2T33 PTGR3 BEX4 DPAGT1 TMOD3 DLL3 RREB1 SLC39A5 VEGFB STAT3 CDK1 CHUK SNAPC2 TIMM50 MAP3K5 ADAMTS16 OSBPL3 AKT3 TNFRSF9 JAK2 MFNG EGR2 IFFO1 MAP2K3 RBM15B E2F2 SLC26A7 LRCH1 CRACD STAT5A NSD3 TP53 CSNK1G3 AHDC1 PHIP ZFP36 FRG1 OLIG3 CDH10 ZNF772 TGFBI MLLT3 DHX36 KIT SMAD4 SALL2 ZNG1A PTK2 ARFGAP3 SLC7A9 SLITRK5

Column: oncotarget-09-29123-s007.xlsx-Pancreatic_Cancer_Mutations-Unnamed_16
Caption: lists of mutations that are common among subtypes or unique to particular subtypes (see **Supplementary File 4**)
Genes (47): PRF1 ATG2B CLCC1 OR6C74 FOXD4 CDK1 AHDC1 SH3BP1 EGR2 SRC RAI1 LRIG1 CEL SNAPC2 PDGFRA MED9 RASSF1 CCNA1 SMARCA2 KDR TSC1 GSN ZNF608 KIT BMP2K DACH2 MRPS5 TRPV2 CRAT MFNG MED15 NR4A3 OBP2B RBM15B SYNPO2L DNAJC12 XPA HSP90AA1 FGF10 USP4 OR10A7 ZACN VEGFB RTKN2 REXO4 ZNG1A QRICH1

Column: oncotarget-09-29123-s006.xlsx-KEA_2015_table_Results-Term
Caption: phosphorylate proteins within the sub-network using the Kinase Enrichment Analysis (KEA; 2015) [80]. See **supplementary file 3**
Genes (191): STK4 MAP3K13 MAP3K1 ATR ERBB2 PRKCD CDK9 GSK3B MAP3K2 RAF1 SGK3 MAPK12 CSNK1E EPHA3 VRK2 PAK2 CSNK1G2 FGFR3 CCNB1 MELK BCR PDK1 PRKACG DAPK1 PRKCQ ALK CDK8 SGK1 CDK1 TAF1 PRKAA1 TAOK2 ROCK2 MAPK15 STK11 RPS6KL1 RPS6KA3 CAMK2A MAPK10 EPHB1 RPS6KA6 PAK4 JAK1 MAP2K4 PRKAA2 DMPK BMPR2 PRKACA CDK18 RPS6KA4 PKN1 INSR CDK3 IRAK4 IRAK1 PRP4K MKNK2 CAMK1 IKBKB DYRK1B DYRK1A PIM1 PLK3 VRK1 BUB1B HCK PAK6 EIF2AK2 MOS ATM ABL2 RPS6KA1 RPS6KC1 KSR1 NLK RPS6KA5 PIM2 PTK6 CSNK1G3 AURKA MAPK14 FGR TBK1 PRAG1 STK17A CAMK1G CAMKK2 DYRK2 MAP3K14 PDPK1 MTOR NUAK1 LYN DYRK3 CSNK2A1 IKBKE CDK14 CDK4 FGFR1 CHEK1 CSNK1A1L KSR2 TSSK6 GRK5 CDK7 CAMK1D LCK TRIM28 PKN2 SYK EIF2AK4 JAK2 MAPK9 CAMK2B ABL1 MAPK4 DAPK3 CDK5 CHUK MAP3K8 FYN MAPK11 MINK1 TRIB3 PRKCA EGFR TNK2 CSNK1G1 RPS6KA2 CSNK1D FER MARK2 PNCK CSNK2A2 PRKCZ PRKACB PRKD2 HSPB8 LRRK2 PRKCB MAP3K7 RPS6KB1 AKT2 PRKD1 SMG1 MAPK7 SIK3 MAP2K1 CAMK2G CSNK1A1 ILK TP53RK PRKCE RSKR ROCK1 CDK15 SRC TRRAP CAMK4 WEE1 SGK2 CDK6 FGFR4 HIPK2 CAMK2D IGF1R CDK19 OXSR1 PLK1 AURKB MAPKAPK5 MAP2K2 TTK RET MAPK1 CDK2 PRKDC MAPK8 MAP3K10 PRKCG CAMKK1 MKNK1 MAP3K11 PAK1 AKT1 CHEK2 MAPKAPK2 GSK3A MAPK3 PRKG1 CDK11A
